Gene lists read by software from the paper's tables and supplementary files (Rummagene). Names were converted to human gene symbols, whatever the organism studied; row order is not kept.

Genes (72): ADA, ARTN, AXIN1, CCL11, CCL13, CCL19, CCL2, CCL20, CCL23, CCL25, CCL28, CCL4, CCL7, CCL8, CD244, CD274, CD40, CD5, CD6, CDCP1, CSF1, CST5, CX3CL1, CXCL1, CXCL10, CXCL11, CXCL5, CXCL6, CXCL9, DNER, FGF19, HGF, IFNG, IL10, IL10RB, IL12B, IL13, IL17A, IL17C, IL18, IL2, IL20RA, IL22RA1, IL2RB, IL4, IL5, IL6, IL7, KITLG, LIF, LIFR, LTA, MMP10, NGF, NRTN, NTF3, OSM, S100A12, SIRT2, SLAMF1, SULT1A1, TGFA, TGFB1, TNF, TNFRSF11B, TNFRSF9, TNFSF10, TNFSF11, TNFSF12, TNFSF14, TSLP, VEGFA
Column: BRB3-15-e70992-s001.xlsx-Sheet1-Supplementary_Table_1_Data_analysis_result

Paper: PMC12537847
